Paper: PMC6370882
Source: Rummagene, which extracts columns of genes from supplementary tables. Genes are given as human symbols even where the study used another organism, and not in the table's order.

Column: 41398_2019_419_MOESM1_ESM.docx-2-Protein
Caption: The Cologne study (referred to as the ‘training set’), as previously described**1**  Supplementary Material
Genes (19): AHSG, APOA2, APOA4, APOC3, APOC4, APOE, APOF, APOH, APOL1, C1RL, CD5L, CYP21A2, FCN3, HBG1, ITIH4, KNG1, MRS2, SERPINF2, SLC25A6

Column: 41398_2019_419_MOESM1_ESM.docx-4-Protein; 41398_2019_419_MOESM1_ESM.docx-5-Protein
Caption: The Cologne study (referred to as the ‘training set’), as previously described**1**  Supplementary Material
Genes (46): A1BG, AHSG, AMBP, APOA1, APOA2, APOA4, APOC1, APOC2, APOC3, APOC4, APOD, APOE, APOF, APOH, APOL1, APOM, C1QC, C1R, C1RL, C1S, C2, C4BPA, CD5L, CFB, CYP21A2, ERVMER34-1, FCN3, FN1, HBG1, HRG, ITIH1, ITIH2, ITIH4, KLKB1, KNG1, LUM, MRS2, SCN2A, SERPINA1, SERPINA3, SERPINF1, SERPINF2, SHBG, SLC25A6, THRB, XPNPEP1

Column: 41398_2019_Article_419.nxml--Unnamed_0
Caption: As in the previous analysis, we defined two models (Table **3**)  A summary of the model averaged coefficients for the two models, the first consisting of 17 features and five interactions with an inclusion fraction of >0.8 and the second consisting of 13 features and three interactions with an inclusion probability (relative feature importance) >0.9(Intercept)FemaleHPTIC1ITIH4SHBGANT3APOA2APOA4APOC3APOEAPOHA2APFCN3FETUAHBAHBG1
Genes (7): APOA2, APOA4, APOC3, APOH, ITIH4, MRS2, SLC25A6

Column: 41398_2019_Article_419.nxml--Main_effects
Genes (8): AHSG, APOC3, APOE, FCN3, HBG1, SCN2A, SERPINF2, SHBG
